Source: Rummagene, which extracts columns of genes from supplementary tables. Genes are given as human symbols even where the study used another organism, and not in the table's order.

Genes (30): CCR8, CD1C, CD2, CD3E, CD68, CD79A, CTLA4, GZMB, IL10, IL13, IL17A, IL21, IRF5, KIR2DL3, KIR2DL4, KIR2DS4, KIR3DL1, KIR3DL2, KIR3DL3, LAG3, MS4A4A, MT-CO2, STAT1, STAT4, STAT5A, STAT5B, STAT6, STIM1, TNF, VSIG4
Column: SYB2-18-23.nxml-TABLE_1-Description

Paper: PMC10860721
